Paper: PMC6888641
Gene lists read by software from the paper's tables and supplementary files (Rummagene). Names were converted to human gene symbols, whatever the organism studied; row order is not kept.

Column: ijms-20-05792.nxml--Mutation
Caption: depicted in Figure 1. The spectrum of genetic PI3K/mTOR pathway associated disorders is broad. **Table 1**  Gene mutations of the PI3K/mTOR signaling pathway and associated genetic syndromesPIK3CAPIK3CDPIK3R1PTENmTORAKTTSC1/2AMPKDEPDC5CCND2STRADαLKB1
Genes (8): PIK3CD, CCND2, STK11, DEPDC5, AKT1, PIK3R1, PTEN, PIK3CA
